Paper: PMC12528602
Source: Rummagene, which extracts columns of genes from supplementary tables. Genes are given as human symbols even where the study used another organism, and not in the table's order.

Column: 12672_2025_3708_MOESM1_ESM.docx-0-Table_S1_Neutrophils-associated_gene_set
Genes (29): CYP4F3 SLC22A4 TNFRSF10C CD93 CREB5 SIGLEC5 FPR1 MGAM DYSF MME CXCR2 ALPL CRISPLD2 FCAR CEACAM3 BST1 S100A12 CXCR1 FCGR3B CPPED1 HPSE TECPR2 PDE4B FPR2 SLC25A37 KCNJ15 CSF3R LILRB2 G0S2

Column: 12672_2025_3708_MOESM1_ESM.docx-0-Table_S1_Neutrophils-associated_gene_set_2
Genes (29): SLC25A37 LILRB2 ALPL CPPED1 DYSF HPSE CXCR2 MME FCAR FPR1 MGAM CD93 FCGR3B CYP4F3 TECPR2 G0S2 CRISPLD2 SLC22A4 CXCR1 BST1 S100A12 KCNJ15 CREB5 TNFRSF10C CSF3R FPR2 CEACAM3 H2BC4 PDE4B

Column: 12672_2025_3708_MOESM1_ESM.docx-1-Table_S2_NETs-related_gene_set_summarized_in_the_literature_review
Genes (38): TLR4 CTSG RIPK3 TNF DNASE1 ATG7 TLR2 IL1B CYBB AKT2 MMP9 ELANE HMGB1 SELP TLR8 PIK3CA ITGAM TLR7 IL6 MAPK3 CXCL8 IL17A ENTPD4 SIGLEC14 MTOR CLEC6A MPO CSF3 PADI4 SELPLG PTAFR F3 AKT1 ITGB2 MAPK1 RIPK1 KCNN3 IRAK4

Column: 12672_2025_3708_MOESM1_ESM.docx-1-Table_S2_NETs-related_gene_set_summarized_in_the_literature_review_2
Genes (37): IL6 SELP RIPK3 HMGB1 CTSG RIPK1 SELPLG AKT2 TLR4 SIGLEC14 MAPK1 TNF CSF3 IL1B MPO KCNN3 PADI4 CYBB PTAFR MMP9 ITGB2 TLR7 F3 AKT1 PIK3CA ELANE ATG7 TLR8 ITGAM CXCL8 CLEC6A IL17A ENTPD4 MTOR IRAK4 TLR2 MAPK3

Column: 12672_2025_3708_MOESM1_ESM.docx-4-Gene
Genes (67): ALPL MMP9 DYSF SIGLEC5 TLR2 S100A12 CEACAM3 CXCR1 KCNJ15 RIPK1 KCNN3 MGAM RIPK3 CSF3 SIGLEC14 FPR1 TLR7 ITGB2 G0S2 SELPLG CXCR2 PIK3CA MAPK1 LILRB2 HMGB1 CYBB CREB5 MAPK3 PDE4B IL17A AKT2 CYP4F3 FPR2 CSF3R SELP SLC22A4 BST1 MPO MME DNASE1 CLEC6A AKT1 TNF CTSG PTAFR HPSE IL1B CD93 ITGAM PADI4 CXCL8 IRAK4 ATG7 ENTPD4 TLR4 TLR8 CPPED1 FCGR3B MTOR F3 ELANE CRISPLD2 IL6 TECPR2 FCAR SLC25A37 TNFRSF10C
